Paper: PMC5785504
Gene lists read by software from the paper's tables and supplementary files (Rummagene). Names were converted to human gene symbols, whatever the organism studied; row order is not kept.

Column: 41598_2018_20041_MOESM1_ESM.xlsx-Mascot_T160219_Protein_summary-Studies_on_the_Proteome_of_Human_Hair_-_Identification_of_Histones_and_Deamidated_Keratins
Caption: total, 490 proteins were identified (combined search including urea, SDSI, and SDSII, supplementary Table **S1**)  Table S1 and S2
Genes (423): A2M, ABAT, ABCA12, ABCB9, ABCC8, ABCG8, ABHD12B, ACAA1, ACTB, ACTBL2, ACTG1, ACVR2A, ADAR, ADCY10, ADGRE1, ADGRG4, AGPAT1, AICDA, AKAP9, AKR1A1, ALB, ANKRD24, ANKRD26, ANXA2, APAF1, APOA1, APOD, APOH, ARHGAP32, ARL8B, ARMC5, ART4, ASS1, ASXL2, ATAD5, ATP5F1A, ATP5F1B, ATP5F1D, ATP5PO, ATP6AP1, ATP8A1, BAG6, BAIAP2L1, BIN3, BLTP1, BRSK1, BST1, C1orf94, C21orf91, C3, CA8, CACNA1A, CACNB2, CALHM4, CALML3, CCDC138, CCDC14, CCDC157, CCDC175, CCDC177, CDC42BPG, CENPF, CEP112, CFAP100, CGN, CHPF2, CLPX, CNTRL, COL6A3, COP1, CROCC, CRYAB, CSNK1E, CTAGE1, CTNND2, CYP1A1, DCLK2, DCP2, DCPS, DDIT4L, DDX4, DGKD, DGLUCY, DIRAS2, DLST, DNAH7, DNAH9, DNAI3, DNAJB6, DRC11, DSC1, DSG4, DSP, DST, DUSP14, DYNC1H1, DYNC2LI1, DYNLL2, EIF1AD, EIF2S2, ELAVL1, ENO1, ERI3, ETV7, EVI5L, EVX1, EXD3, EXOC3, EXPH5, EZR, FABP4, FABP5, FAHD1, FAM227A, FARSA, FBRSL1, FBXL13, FBXL7, FBXO25, FBXO8, FGA, FGB, FGG, FIBCD1, FKBP1A, FNBP1L, FRG1, FYB2, GAPDH, GAPDHS, GATM, GDPD3, GET3, GGH, GLDC, GORASP2, GPNMB, GREB1L, GSTP1, GULP1, H2AC11, H2AZ1, H2BC15, H3-3A, H3-3B, H3-7, H4C1, HBA1, HBB, HBE1, HEXB, HIF3A, HLA-DQB1, HNRNPH1, HP, HPR, HPX, HRG, HSF2BP, HSPA8, HSPB1, IBTK, IFT74, IKBKG, INTS15, INTS6L, IPO5, IQCC, ITIH2, JMY, JUP, KCNA10, KLB, KLHL36, KRT1, KRT10, KRT13, KRT14, KRT15, KRT16, KRT17, KRT18, KRT19, KRT2, KRT20, KRT31, KRT32, KRT33A, KRT33B, KRT34, KRT35, KRT36, KRT37, KRT38, KRT39, KRT40, KRT5, KRT6A, KRT6B, KRT6C, KRT7, KRT72, KRT73, KRT74, KRT75, KRT76, KRT77, KRT79, KRT8, KRT80, KRT81, KRT82, KRT83, KRT84, KRT85, KRT86, KRT9, KRTAP1-3, KRTAP1-5, KRTAP10-12, KRTAP11-1, KRTAP13-1, KRTAP13-2, KRTAP19-5, KRTAP19-7, KRTAP2-1, KRTAP2-3, KRTAP24-1, KRTAP3-1, KRTAP3-2, KRTAP3-3, KRTAP4-11, KRTAP4-12, KRTAP4-2, KRTAP4-3, KRTAP4-4, KRTAP4-6, KRTAP4-9, KRTAP6-1, KRTAP7-1, KRTAP9-1, KRTAP9-2, KRTAP9-3, KRTAP9-6, KRTAP9-7, KRTAP9-8, KRTAP9-9, L1CAM, LACTB2, LCT, LGALS3, LGALS7, LILRA4, LMNA, LOC400499, LONRF1, LRRC10, LRRC14, LRRC15, LRSAM1, LYG2, LYZ, MALT1, MAP7D3, MDH2, MEMO1, MFHAS1, MGAT5, MICAL3, MIF, MIPOL1, MLF2, MORC4, MPRIP, MRPL21, MSANTD1, MSH3, MUC17, MYCBP2, MYO18B, MYO1C, MYO7B, NAT8, NCOR1, NEFL, NEU2, NIPSNAP1, NKX2-3, NOX5, NRAP, NRIP3, NRL, NTHL1, OBSCN, OMA1, OR52E2, ORM1, OSMR, P3H1, PAWR, PAXBP1, PCCA, PDCD6, PDE3B, PEX26, PFN1, PHACTR3, PICALM, PIK3C2A, PKP1, PKP3, PLAU, PLEKHH3, PLEKHJ1, PLK1, PLP2, POLI, POLM, PPFIA4, PPIA, PPP1R12A, PPP1R26, PPT2, PROCR, PRPF8, PRPH, PSMB8, PTK2B, RASGRP1, REC8, RFX1, RGPD3, RGS22, RIDA, RILP, RNF167, RNF17, RNF6, RPL4, RPS27A, RPSA, RRBP1, RSAD2, S100A14, S100A3, S100A6, S100A8, SACK1C, SACK1H, SAMD1, SARS2, SBNO1, SELENBP1, SERPINA1, SERPINB13, SERPINC1, SFN, SH3RF2, SHE, SHQ1, SIPA1L3, SLC4A5, SLC5A12, SLF1, SLFN11, SPINK2, SREBF1, SSH3, ST13, STARD9, STOML1, STUB1, SYNE1, SYNGR2, SYT9, SYTL5, TAF12, TAF15, TAF6L, TBC1D20, TCF20, TDRD15, TENM3, TF, TGM3, TLCD1, TMED10, TMEM171, TNFSF13B, TOP3A, TPI1, TRAF1, TRAF3IP2, TRIM29, TRIP11, TRPM2, TRPM3, TSSK3, TTC7A, TUBA1C, TUBB, TUBB2A, TXN, UBB, VDAC2, VILL, VIPR2, VPS35L, VPS72, VSIG8, WLS, WNT3, WRN, XIAP, YPEL5, YWHAQ, YWHAZ, ZBTB48, ZFYVE26, ZNF30, ZNF333, ZNF540, ZNF543

Column: 41598_2018_Article_20041.nxml--Gene_Symbol
Caption: Protein abundances in emPAI (Table **2**)  Abundances of keratins and keratin associated proteins in the hair proteome extracted by using urea, SDSI and SDSIISDSIIK86K31K83K81K85K33aK33bK34K35K32K36K84K82K37K38
Genes (41): KRT31, KRT32, KRT33A, KRT33B, KRT34, KRT35, KRT36, KRT37, KRT38, KRT81, KRT82, KRT83, KRT84, KRT85, KRT86, KRTAP1-3, KRTAP10-12, KRTAP11-1, KRTAP13-1, KRTAP13-2, KRTAP19-5, KRTAP2-1, KRTAP2-3, KRTAP3-1, KRTAP3-2, KRTAP3-3, KRTAP4-11, KRTAP4-12, KRTAP4-2, KRTAP4-3, KRTAP4-4, KRTAP4-6, KRTAP4-9, KRTAP7-1, KRTAP9-1, KRTAP9-2, KRTAP9-3, KRTAP9-6, KRTAP9-7, KRTAP9-8, KRTAP9-9

Column: 41598_2018_Article_20041.nxml--Protein_designation
Genes (12): KRT31, KRT32, KRT34, KRT36, KRT37, KRT38, KRT81, KRT82, KRT83, KRT84, KRT85, KRT86
